Paper: PMC11920868
Gene lists read by software from the paper's tables and supplementary files (Rummagene). Names were converted to human gene symbols, whatever the organism studied; row order is not kept.

Column: fcaf096_supplementary_data.pdf-0-Unnamed_2
Genes (21): GDNF CD38 PLXNB3 RGMA ROBO2 SCARB2 NMNAT1 PRTG NRP2 CPA2 VWC2 EZR UNC5C MAPT SMPD1 SMOC2 CADM3 NCAN NBL1 EFNA4 CRTAM

Column: fcaf096_supplementary_data.pdf-0-Unnamed_3
Genes (22): NMNAT1 SMPD1 SMOC2 CRTAM VWC2 MAPT CADM3 RGMA UNC5C SIGLEC9 PRTG PLXNB3 EFNA4 EZR NCAN NRP2 SCARB2 CPA2 GDNF CD300C CD38 ROBO2

Column: fcaf096_supplementary_data.pdf-1-Unnamed_2
Genes (15): BCAN MSR1 RGMB LXN SIGLEC1 TMPRSS5 LAYN CDH3 HAGH EPHB6 RSPO1 CLEC1B CNTN5 MATN3 WFIKKN1

Column: fcaf096_supplementary_data.pdf-1-Alternative_protein
Genes (5): LRPAP1 LGALS8 MSTN FRZB MME

Column: fcaf096_supplementary_data.pdf-1-Unnamed_3
Genes (23): LAYN RSPO1 EPHB6 MME HAGH ADAM23 LXN LGALS8 ADAM22 MATN3 TMPRSS5 THY1 LRPAP1 FRZB MSR1 RGMB CNTN5 MSTN SIGLEC1 BCAN CLEC1B WFIKKN1 CDH3

Column: fcaf096_supplementary_data.pdf-2-Unnamed_2
Genes (14): CPM DRAXIN SCARF2 GZMA CD200 TUBGCP5 MDGA1 ACVRL1 SCARA5 TNFRSF12A PVR NTRK2 CLEC10A FLRT2

Column: fcaf096_supplementary_data.pdf-2-Alternative_protein
Genes (10): CSF2RA CSF3 PDGFRA GFRA3 FCRL2 GFRA1 ACVRL1 NGF GPC5 IL5RA

Column: fcaf096_supplementary_data.pdf-2-Unnamed_3
Genes (23): IL5RA NTRK2 GFRA1 CSF2RA CPM FCRL2 DRAXIN NGF CLEC10A PVR CD200 SCARF2 MDGA1 GPC5 GFRA3 PDGFRA ACVRL1 BMP4 FLRT2 TNFRSF12A SCARA5 GZMA CSF3

Column: fcaf096_supplementary_data.pdf-3-Unnamed_2
Genes (13): EDA2R SPOCK1 CD200R1 NTRK3 NAAA TNFRSF21 PLXNB1 MANF CTSC CTSS DDR1 CDH6 LAT

Column: fcaf096_supplementary_data.pdf-3-Alternative_protein
Genes (6): JAM2 IL12B CD300LF ASAH2 ULBP2 IL12A

Column: fcaf096_supplementary_data.pdf-3-Unnamed_3
Genes (23): JAM2 EDA2R IL12A PLXNB1 LAT NTRK3 TNR LAIR2 DKK4 SPOCK1 CD200R1 ULBP2 CTSS CDH6 CD300LF NRCAM MANF CTSC DDR1 IL12B TNFRSF21 NAAA ASAH2

Column: fcaf096_supplementary_data.pdf-4-Alternative_protein
Genes (7): IL6 APP VEGFA IL1B CXCL8 BDNF NGF

Column: fcaf096_supplementary_data.pdf-4-Unnamed_3
Genes (8): APP VEGFA IL1B CXCL8 BDNF IL6 KYNU NGF

Column: fcaf096_supplementary_data.pdf-5-Protein_Abbreviation
Genes (27): ROBO2 GDNF CLEC10A CADM3 CRTAM CDH3 NAAA WFIKKN1 RSPO1 KYNU PLXNB3 CDH6 LXN CNTN5 EFNA4 SMPD1 UNC5C NMNAT1 SCARA5 SCARF2 VWC2 SIGLEC1 PRTG MDGA1 LAT FLRT2 NRP2

Column: fcaf096_supplementary_data.pdf-6-Protein_Abbreviation
Genes (13): SCARB2 ACVRL1 NTRK3 SMOC2 PLXNB1 TNFRSF12A RGMB NTRK2 NBL1 PVR NCAN RGMA TNFRSF21

Column: fcaf096_supplementary_data.pdf-7-Protein_abbreviation
Genes (29): NTRK2 FLRT2 SMOC2 RGMB CTSC DRAXIN DKK4 BCAN CD200 MATN3 RGMA TNFRSF21 TMPRSS5 NBL1 PLXNB3 EZR LAYN CLEC1B ACVRL1 CD300C NCAN TUBGCP5 DDR1 CD300LF NTRK3 CTSS TNFRSF12A MSR1 MAPT
